Paper: PMC13628842
Source: Rummagene, which extracts columns of genes from supplementary tables. Genes are given as human symbols even where the study used another organism, and not in the table's order.

Column: 12915_2026_2674_MOESM4_ESM.xlsx-C0-ENSG00000280987
Genes (191): ABCB6 ABHD11 ACO2 ADAM9 ADD3 AFAP1L2 AIMP2 AK6 ALDH2 ANKRD13A ANXA4 ANXA6 AP3D1 ARCN1 ATP6V1B1 ATP6V1B2 ATPAF2 BCL2L2 BLMH CAMK1 CARM1 CCAR1 CCT2 CEP170 CLP1 CMPK1 COMMD9 COPB2 COPS4 COQ3 CPNE8 CYP20A1 DAO DAXX DHX8 DNAJC9 DOCK1 DOHH DUSP23 DYNC1LI2 ECI1 EEF1E1 EHBP1L1 EIF2B1 EIF2B2 EIF2B4 EML4 EPB41L3 EPN3 EPS15 ERLIN2 ERP44 EXOC4 FOXRED1 FUCA2 GALK1 GALNT1 GATB GCA GCDH GNE GPD2 GPI GRWD1 HADHB HAGH HSPA14 HSPA5 IDH3G IGF2BP2 INTS11 IREB2 ISCU KHDRBS1 KIAA2013 KIF4A KLC4 KPNA5 LIMS1 LLGL1 LMNA LSS LTN1 LYPLA2 M6PR MAN2B1 MAP2K1 ME2 METTL16 MICOS13 MINDY1 MRI1 MRRF MTX2 NASP NCOA5 NDUFS2 NDUFS3 NELFB NFAT5 NIBAN1 NSF NUP107 NUP93 OGDH PALS2 PAM PAPSS1 PBDC1 PBK PCK2 PCYT2 PDCD10 PDCD2L PDHB PDIA6 PDXDC1 PECR PFKP PHB1 PHYH PIGK PLEKHA8 PLOD1 PLPBP PNMA1 POLA2 POLR3D PPM1F PPP6C PRAF2 PRKAG2 PRPF3 PRPF40B PSMC6 PSMD1 PSMD8 PSME1 PTGES2 PTPN23 PUF60 PUS7L RARS2 RCHY1 RELA RIMOC1 RINT1 RTRAF SARDH SART3 SDHB SEC13 SEC63 SF3A3 SH3GLB2 SKIC8 SNRNP200 SNX12 STK4 SUN1 TARS2 TBC1D15 TGFB1I1 THOC5 THUMPD3 TIMM44 TPT1 TRAP1 TRIT1 TSFM TUBA1B TUBB6 TXNRD2 UCHL3 UPP1 UQCRC1 UQCRC2 USP47 UTP3 VPS4B VTA1 VWA8 WARS2 WDR12 WWOX XRCC1 YARS2 ZC3H13 ZC3H15 ZNF576 ZNG1B

Column: 12915_2026_2674_MOESM4_ESM.xlsx-C0-MATR3-2
Genes (190): ABCB6 ABHD11 ACO2 ADAM9 ADD3 AFAP1L2 AIMP2 AK6 ALDH2 ANKRD13A ANXA4 ANXA6 AP3D1 ARCN1 ATP6V1B1 ATP6V1B2 ATPAF2 BCL2L2 BLMH CAMK1 CARM1 CCAR1 CCT2 CEP170 CLP1 CMPK1 COMMD9 COPB2 COPS4 COQ3 CPNE8 CYP20A1 DAO DAXX DHX8 DNAJC9 DOCK1 DOHH DUSP23 DYNC1LI2 ECI1 EEF1E1 EHBP1L1 EIF2B1 EIF2B2 EIF2B4 EML4 EPB41L3 EPN3 EPS15 ERLIN2 ERP44 EXOC4 FOXRED1 FUCA2 GALK1 GALNT1 GATB GCA GCDH GNE GPD2 GPI GRWD1 HADHB HAGH HSPA14 HSPA5 IDH3G IGF2BP2 INTS11 IREB2 ISCU KHDRBS1 KIAA2013 KIF4A KLC4 KPNA5 LIMS1 LLGL1 LMNA LSS LTN1 LYPLA2 M6PR MAN2B1 MAP2K1 ME2 METTL16 MICOS13 MINDY1 MRI1 MRRF MTX2 NASP NCOA5 NDUFS2 NDUFS3 NELFB NFAT5 NIBAN1 NSF NUP107 NUP93 OGDH PAM PAPSS1 PBDC1 PBK PCK2 PCYT2 PDCD10 PDCD2L PDHB PDIA6 PDXDC1 PECR PFKP PHB1 PHYH PIGK PLEKHA8 PLOD1 PLPBP PNMA1 POLA2 POLR3D PPM1F PPP6C PRAF2 PRKAG2 PRPF3 PRPF40B PSMC6 PSMD1 PSMD8 PSME1 PTGES2 PTPN23 PUF60 PUS7L RARS2 RCHY1 RELA RIMOC1 RINT1 RTRAF SARDH SART3 SDHB SEC13 SEC63 SF3A3 SH3GLB2 SKIC8 SNRNP200 SNX12 STK4 SUN1 TARS2 TBC1D15 TGFB1I1 THOC5 THUMPD3 TIMM44 TPT1 TRAP1 TRIT1 TSFM TUBA1B TUBB6 TXNRD2 UCHL3 UPP1 UQCRC1 UQCRC2 USP47 UTP3 VPS4B VTA1 VWA8 WARS2 WDR12 WWOX XRCC1 YARS2 ZC3H13 ZC3H15 ZNF576 ZNG1B

Column: 12915_2026_2674_MOESM4_ESM.xlsx-C1-ENSG00000275052; 12915_2026_2674_MOESM4_ESM.xlsx-C1-PPP4R3B
Genes (176): AADAT ACAD8 ACBD6 ACTN3 ADPRH AFMID AK1 AK3 AKR1B1 AKR7A2 AKT1S1 ALDH9A1 ANP32D AP2S1 APOO ARFGAP1 ARIH2 ARMC6 ARPC5 ARSB ASS1 ATP5F1B ATP5F1C ATP5F1D AUH BANF1 BAX BCAT2 BCKDHA BNIP1 BOP1 CASP6 CCDC22 CCDC51 CCT7 CD2BP2 CETN2 CHMP3 CLPP CNPY1 COPS6 COX15 CPVL CRYAA CSNK2A2 CTSA CTSV CZIB DDX28 DDX46 DFFA DIDO1 DNAAF10 DNAJC21 DNAJC3 DPH7 ECH1 ECHS1 EFTUD2 ELOC EPB41L2 ETFB FBL FH FKBP9 FOXK1 GANAB GLOD5 GLRX5 GLTP GMDS GORASP2 GOT2 GRHPR HIBCH HNRNPA1 HNRNPM HSCB HSPA4 IDH1 INTS1 INTS13 IRAK1 KIF2A LARP4B LDHD LIN7C LRPAP1 MCEE MCM3 MCMBP MECR MIMS1 MRPL44 MRPL9 MRPS16 MRPS22 MRPS31 MRPS6 MRPS7 NAE1 NARS2 NDUFAF6 NES NFU1 NIF3L1 NIPSNAP3A NUDT12 NUGGC NUP188 NUP43 NUP54 NUP88 OGT OPTN OSBP OXSM P4HA2 PABPN1L PARP2 PARVB PDLIM2 PLAA PLBD2 PLCG1 POLDIP2 POLR1G POLR2E POLR2J PPCS PPIH PPM1G PPP1R12A PPP2R2A PRDX4 PROZ PSMD7 PTRH2 PUS1 PWP1 RABEP1 RBBP4 RBM8A RCC1L RHEB RNF181 RWDD4 SAE1 SARS2 SCAMP3 SEC62 SEPTIN9 SETDB1 SRP72 STAG2 SUCLA2 SUCLG2 SUGT1 SUPT16H SYAP1 TBL1XR1 TIMM10B TMTC3 TOM1 TPP2 TPR TRAFD1 TXNDC12 UBA2 UBE3A UQCRFS1 WDR77 XAB2 XRCC4 ZC3HC1 ZPR1

Column: 12915_2026_2674_MOESM4_ESM.xlsx-C2-ENSG00000275895; 12915_2026_2674_MOESM4_ESM.xlsx-C2-U2AF1L5
Genes (137): ACADL ADARB1 AIMP1 ANKHD1 ANKRD49 AQR BLVRB CALU CAMSAP1 CAP1 CCDC134 CCNA2 CCT6B CHCHD2 CHCHD3 CHMP1A CLINT1 CLNS1A CLTA CNOT7 COPS2 COQ7 CPNE3 CPSF4 CRTAP CSTF1 CTBP1 CUL4B DCTN2 DCTN3 DDX17 DDX42 DHX37 DHX38 DNAJA2 DNAJA4 DNAJB1 DPCD DSP EEF1D EIF3D ETFA EXOSC7 FAM3C GATAD2A GMPPB GOLGA2 GOLGA4 HADH HMGCL HNRNPAB HSPB1 HSPBP1 IFI30 IKBKG IMP4 INTS14 IST1 KLC1 KPNA6 KRT15 KRT18 LEO1 LGALS3 LMNB1 LMO7 LUC7L2 LUC7L3 MCCC1 MED23 MESD MRPL39 MRPL41 MRPS27 MTG1 NDUFAB1 NDUFB4 NDUFV3 NIPSNAP2 NONO NPLOC4 NSUN5 NUP58 NUP98 OS9 PALLD PDCL3 PDHX PDLIM7 PDPK1 PGM1 PHPT1 PITPNC1 POLR2A POLR2I PPP2R2B PRKAG1 PRKRA PRPF6 PSMC4 PTPRF PURB QKI RAB3GAP1 RBM4B RCN1 RNMT SCAF8 SCO1 SEL1L SEPTIN8 SKA3 SLC12A7 SMARCD1 SMC3 SPTA1 SRP19 SRP54 STOML2 STXBP2 SYNE3 TACO1 TARBP1 TARBP2 TCERG1 THOC6 THOC7 THUMPD1 TPTE2 TRIOBP TRMT61B TRRAP TSPYL2 UQCC2 WASL YLPM1 ZCCHC17

Column: 12915_2026_2674_MOESM4_ESM.xlsx-C3-ENSG00000241685; 12915_2026_2674_MOESM4_ESM.xlsx-C3-ARPC1A
Genes (104): AARS1 ABCF1 ACSS1 ACSS2 ACTR3 ACTR3B AIFM2 ANK3 ANKFY1 AP1G1 AP1M2 APRT ARAF ARHGEF1 ARRB2 ATP5MF CCT4 CCT8 CD58 CTU2 CUL2 CYB5B DHX9 DRG2 DYM ECSIT EIF2D EPHB2 ESYT1 EXOSC2 FERMT2 FHL2 GAK GBE1 GFM1 GFPT1 GLMN GMPPA HINT1 HPCA HSD17B10 HSDL2 HTT KPNA3 LAMP3 LARS2 LONP1 LTA4H MAGI2 METTL13 MRE11 MRPL10 MRPL16 MRPL48 MRPS9 MTERF4 MYADM MYH10 NAA15 NDUFA9 NIBAN2 NOL7 NSUN2 NUP133 NUP62 OCIAD1 ODR4 OXSR1 PAXBP1 PCYOX1 PDS5B PGGHG PPFIBP1 PRKAR1A PRKCA PRKD2 PYCR2 RAB11A RAB32 RABGAP1L RASSF2 SEC24A SF3A2 SLK SMC1A SPAG9 SQOR SRSF7 SYNCRIP TBC1D5 TCP11L1 TFAM TIMM29 TMEM214 TOM1L2 TRADD TRMT10C TRMT5 TSPAN3 TUBA1A TUBB4A TUBB4B UBR4 VPS35

Column: 12915_2026_2674_MOESM4_ESM.xlsx-C4-ENSG00000244038; 12915_2026_2674_MOESM4_ESM.xlsx-C4-DDOST
Genes (141): ACAT2 ACOT2 ACSF3 ACSL1 ACSL3 ACTR10 ADRM1 ALDH3A2 ANXA11 ANXA5 ARFGEF2 ASAH1 ASCC3 ATP2A3 C2CD2 CAND1 CASP9 CC2D1A CDS2 CHMP6 CNP COPA COPG2 CRNKL1 CTSB CYP2J2 DAD1 DAP3 DARS2 DBR1 DHCR7 DHRS13 DOCK11 DRG1 DSCC1 DYNC1H1 EBP EIF4A3 EIF5B ELAVL1 ELMO1 ENGASE EXD3 EXOC2 EXOSC5 FARS2 FHIP2A FUBP3 GCN1 GKAP1 GNAQ GPS1 GSN GTPBP8 HACD3 HDLBP HK2 HRAS IPO9 ITSN1 JAM3 LETM1 LETMD1 LNPEP LPCAT2 LSM6 LYAR MAK16 MAP2K3 MAPK3 MCAT MGST3 MLEC MMS19 MNMIP1 MOV10 MRPL1 MRPL54 MSI1 MTCH2 MTHFD1L MYO1D MYO5A NARS1 NBAS NDC1 NHP2 NIPBL NLE1 NOMO3 NPC1 OSBPL11 PEF1 PGRMC1 PI4K2A PIGC PIK3C2A PIP4K2C PLD3 PLOD3 PPP4R1 PRKACA PRKCI PSME4 PTGES PTPN13 PTPN2 RAB6A RBBP5 RBM25 RFC4 RTCA SAT2 SCAF4 SF3B6 SIAE SLC25A13 SRSF3 SVIL TECR TIMM21 TJP1 TKTL2 TM7SF2 TMED4 TMEM223 TMX1 TRABD TRIP11 TRUB2 TSR1 TTC7B TUBA1C TUT1 U2AF2 UPF1 USP10 VPS13A VPS13C XRN2 ZFR2

Column: 12915_2026_2674_MOESM4_ESM.xlsx-C5-ENSG00000273749; 12915_2026_2674_MOESM4_ESM.xlsx-C5-CYFIP1
Genes (106): AACS ACSL4 ANPEP ASNS ATAD1 ATL1 ATP13A1 ATP2A1 BAG2 CANX CBX5 CDH2 CHP1 CNOT11 COL20A1 COPS3 CPT1A CYB5A CYB5R2 CYC1 DDX39A DNAJC19 EIF3C EIF3M EIF4A1 EMC6 ENOPH1 ETFRF1 FLII FMC1 GNAI2 GNAL GNAS GTPBP1 HM13 HOOK3 HSPA9 ILF2 IMP3 LARP1 LDLR MAPK14 MAPK9 MPHOSPH10 MRPL15 MRPS2 MTHFSD MTOR MYOF NCAPD2 NCLN NDUFAF4 NOL8 NT5DC3 POLR2B PPP1CA PPP4C PRPF8 PRXL2B PSAT1 PSME3 PTBP1 PTPA RAB10 RAB18 RAB6B RBMX RHOT2 SAMM50 SAR1A SDCBP SEC23A SEC23B SEC61B SFXN2 SIL1 SKIC3 SLC25A10 SLC25A11 SLC25A3 SLC25A4 SLC25A5 SLC27A4 SLIRP SMARCA2 SNRNP70 SNRPD3 SNU13 SPTLC1 SRD5A1 SRPRB STK38L STT3B TEFM TMED2 TMEM168 TOMM40 TRMT11 TSR3 UBR1 UQCRQ USP39 VDAC3 WLS XPO1 ZMPSTE24

Column: 12915_2026_2674_MOESM4_ESM.xlsx-C6-ENSG00000204628; 12915_2026_2674_MOESM4_ESM.xlsx-C6-RACK1
Genes (104): ABCD3 ABCF2 ACACB ACAD10 ACTR1B ADI1 AFG3L2 AGO3 AGPAT2 AGPS ALG5 AP2A2 ARAP1 ARF6 ARL8B ATP1A1 ATP2B4 BSG BYSL CARMIL1 CBL CBS CDH11 CDK6 CERCAM CKAP4 CLDN4 CLPB CNOT1 DCUN1D2 DDX41 EIF3B EIF4G3 EIF5A FAHD2A FLOT1 FUNDC2 GNB1 GNPDA2 GOLPH3L GOSR2 GPR108 H2BC1 HSD17B12 HSD17B7 HSDL1 LMAN2 LRRC59 LTV1 MAT2A MELTF METTL17 MOGS MRPL17 NAA35 NAA40 NAA50 NCKAP1 NSDHL NVL OXNAD1 PABPC1 PDS5A PEX3 POLR1B PPP1R37 PREB PRKAA1 PSMD4 PTPN1 RAB1B RAB2A RAB5A RAB5C RAB7A RAB8A RBM26 RBPJ RHOA RPL11 RPL12 RPS7 RTN3 SEC24C SELENOI SF3B1 SH3PXD2B SPC25 SPCS2 SRSF2 SSR3 SUPV3L1 SURF4 TARS1 TBC1D22A TOMM70 TUSC3 UBXN4 UBXN7 UTP4 WDR36 WNK1 ZC3H7B ZMYND8

Column: 12915_2026_2674_MOESM4_ESM.xlsx-C7-ENSG00000275700; 12915_2026_2674_MOESM4_ESM.xlsx-C7-AATF
Genes (98): ABCE1 ADNP2 AHCY ANO10 ANP32B AP1B1 ARL9 ATP2B1 ATP5F1E CARS1 CD44 CD46 CDC42 CDC5L CDH1 CISD1 CLUH CNOT10 COX4I1 CSNK1A1L CSTF2 CTNNA1 CTNNA2 DCTN4 DNAJC11 DNPEP EIF2S2 EMC7 ENDOU EPHB4 FAF2 GNAO1 HNRNPK HPGD HTRA2 IER3IP1 ILF3 ITGAV JUP KDSR KPNB1 MAPK1 METTL1 MRPL21 MRPL55 MRPS15 MTX1 NAA25 NCALD NCBP1 NOL10 OSBPL3 PAWR PDLIM5 PLXNB2 PNO1 POLR2H PPIF PRPSAP1 PSMD9 PUM1 RAB14 RAB1A RABGGTB RAC1 RALB RAP1A RFC5 RHOT1 RPL30 RPRD1B RPS10 RPS15 RPS3 RPS5 RPSA RRAS RRBP1 RRP15 S100A1 SDK2 SDR16C5 SEC22B SLC3A2 SMAD2 SMARCC2 SNRPB2 SRPRA STAU2 TIMM23B TLN2 TM9SF2 TOMM22 TOMM6 TRMT10A UBR5 VASN YKT6

Column: 12915_2026_2674_MOESM4_ESM.xlsx-C8-ENSG00000257529
Genes (106): ACSBG2 ACTC1 ADO AHNAK ALDOA ARG2 ASH2L BLTP3B BTF3 CADM2 CORO1A CRACDL CRYL1 CTSD CTSZ CYCS CYP51A1 DDX50 DNAJC10 DYNLRB1 EIF4H EML3 ERO1A FABP3 FKBP3 FLNC GK2 GLG1 GNAI1 GNPNAT1 GPC1 GPT2 HMGCS1 IPO7 LRP1 LRRC20 MACROH2A2 MAGOHB MDH1 MDN1 MID1IP1 MRPL19 MRPL37 MRPS5 MTG2 NDUFA11 NDUFA8 NEDD8 NUBPL NUDT9 PANX3 PHGDH PLK1 PPHLN1 PPID PPP1CB PPP1CC PPT1 PRMT1 PSMB4 PUSL1 RDX RIF1 RPL23 RPL26L1 RPL27 RPL31 RPL32 RPL36 RPS11 RPS12 RPS15A RPS26 RPS29 RRM1 SAP30BP SCARB2 SCD5 SCRIB SCRN3 SERBP1 SESN2 SH3KBP1 SLC16A1 SLC35B2 SNRPD1 SNRPD2 SNRPN SRSF10 STX12 TATDN1 THAP12 TIMM8B TOMM5 TSNAX UBE2M UBFD1 UBQLN1 UCKL1 UNC5C UTP25 VAPA VAPB WARS1 WASHC3 XTBD1

Column: 12915_2026_2674_MOESM4_ESM.xlsx-C8-RPL36A-HNRNPH2
Genes (105): ACSBG2 ACTC1 ADO AHNAK ALDOA ARG2 ASH2L BLTP3B BTF3 CADM2 CORO1A CRACDL CRYL1 CTSD CTSZ CYCS CYP51A1 DDX50 DNAJC10 DYNLRB1 EIF4H EML3 ERO1A FABP3 FKBP3 FLNC GK2 GLG1 GNAI1 GNPNAT1 GPC1 GPT2 HMGCS1 IPO7 LRP1 LRRC20 MACROH2A2 MAGOHB MDN1 MID1IP1 MRPL19 MRPL37 MRPS5 MTG2 NDUFA11 NDUFA8 NEDD8 NUBPL NUDT9 PANX3 PHGDH PLK1 PPHLN1 PPID PPP1CB PPP1CC PPT1 PRMT1 PSMB4 PUSL1 RDX RIF1 RPL23 RPL26L1 RPL27 RPL31 RPL32 RPL36 RPS11 RPS12 RPS15A RPS26 RPS29 RRM1 SAP30BP SCARB2 SCD5 SCRIB SCRN3 SERBP1 SESN2 SH3KBP1 SLC16A1 SLC35B2 SNRPD1 SNRPD2 SNRPN SRSF10 STX12 TATDN1 THAP12 TIMM8B TOMM5 TSNAX UBE2M UBFD1 UBQLN1 UCKL1 UNC5C UTP25 VAPA VAPB WARS1 WASHC3 XTBD1

Column: 12915_2026_2674_MOESM4_ESM.xlsx-C9-ENSG00000288382
Genes (119): ALYREF ANP32E ARPC3 ARPP19 ATOX1 ATP6V1C1 BZW1 CAB39L CAPRIN1 CBX1 CCDC86 CDC42EP4 CFL2 CHD1 CNNM4 CRIP2 CTSL DDI1 DDX5 DPP3 DUT EHD2 EIF2S1 EIF3K EMG1 ENO1 ERH ETF1 FKBP10 FLNB FXYD6 G3BP1 GIMAP4 GLRX GPC6 GSTM1 GYG1 HIP1R HLTF HMGB2 HSBP1 ITGB1 KRR1 LDHB LPP LRRN4 MAPRE1 MAPRE3 MMGT1 MON2 MPC2 MRPS18A MSN MTHFS MXRA8 NACA NADK NDUFA6 NDUFB5 NDUFC2 NECTIN1 NFIX NME3 NOP10 NPC2 NRDC NSA2 NT5E NUCKS1 PA2G4 PDLIM4 PFDN5 PGM2 POLD1 PREP PRPSAP2 PSMB2 PSMC1 PUM2 RAE1 RANBP3 RPL24 RPL34 RPL35 RPLP2 RPS13 RPS21 RPS23 RPS3A RRP8 RRS1 RTN4 S100A10 SARS1 SEC24D SF1 SFPQ SLC12A2 SMAD4 SNAP23 SNRPA SNRPC SNW1 TAF15 TAX1BP3 TFG THG1L TIA1 TIMCC TIPRL TMOD2 TPK1 TPM1 TPX2 TRAPPC3 UBTF UFD1 UGDH UGP2

Column: 12915_2026_2674_MOESM4_ESM.xlsx-C9--_-
Genes (118): ALYREF ANP32E ARPC3 ARPP19 ATOX1 ATP6V1C1 BZW1 CAB39L CAPRIN1 CBX1 CCDC86 CDC42EP4 CFL2 CHD1 CNNM4 CRIP2 CTSL DDI1 DDX5 DPP3 DUT EHD2 EIF2S1 EIF3K EMG1 ENO1 ERH ETF1 FKBP10 FLNB FXYD6 G3BP1 GIMAP4 GLRX GPC6 GSTM1 GYG1 HIP1R HLTF HMGB2 HSBP1 ITGB1 KRR1 LPP LRRN4 MAPRE1 MAPRE3 MMGT1 MON2 MPC2 MRPS18A MSN MTHFS MXRA8 NACA NADK NDUFA6 NDUFB5 NDUFC2 NECTIN1 NFIX NME3 NOP10 NPC2 NRDC NSA2 NT5E NUCKS1 PA2G4 PDLIM4 PFDN5 PGM2 POLD1 PREP PRPSAP2 PSMB2 PSMC1 PUM2 RAE1 RANBP3 RPL24 RPL34 RPL35 RPLP2 RPS13 RPS21 RPS23 RPS3A RRP8 RRS1 RTN4 S100A10 SARS1 SEC24D SF1 SFPQ SLC12A2 SMAD4 SNAP23 SNRPA SNRPC SNW1 TAF15 TAX1BP3 TFG THG1L TIA1 TIMCC TIPRL TMOD2 TPK1 TPM1 TPX2 TRAPPC3 UBTF UFD1 UGDH UGP2

Column: 12915_2026_2674_MOESM4_ESM.xlsx-C10-ENSG00000264364
Genes (103): ACTL6A AHCYL1 AHCYL2 ARFGAP2 ASF1B ASL ATPAF1 BKGD BOLA2B BRK1 C12orf57 CACYBP CALD1 CAPZA2 CDV3 CHTOP CMTM6 COQ8B COTL1 CRELD2 DBNL DHPS DIS3 DNMT3B EFEMP2 EIF1AX EIF3H EIF3J EIF4A2 EIF4B EIF4EBP1 ESD EWSR1 F13A1 FKBP4 FUBP1 GDI1 GSS GTPBP10 HAT1 HSP90AB1 IMPA1 ITPA JPT1 JUNB KCTD2 KHSRP LSM4 MAP4 MRPL4 NCCRP1 NME1 NPEPPS NSFL1C NUDC NUP50 PAIP2B PCLAF PELO PES1 PFDN2 POLR3A PPA1 PPA2 PPP3CA PSMB5 PSMB6 PTGES3 PTMA QTRT1 RAD23A RBM17 RBM22 RPL14 RPL35A RPL7A RPS16 RUNX2 SARNP SF3B5 SH3BGRL3 SNCA SOD1 SRM SRP68 ST13 SUMO2 SUMO3 SUPT5H SURF6 TEX10 THOP1 TK1 TMSB4Y TPD52 TPD52L2 TRIP12 TTC27 TXNDC17 VWA5A XPO7 ZNF207 ZYX

Column: 12915_2026_2674_MOESM4_ESM.xlsx-C10-DYNLL2
Genes (104): ACTL6A AHCYL1 AHCYL2 ARFGAP2 ASF1B ASL ATPAF1 BKGD BOLA2B BRK1 C12orf57 CACYBP CALD1 CAPZA2 CAST CDV3 CHTOP CMTM6 COQ8B COTL1 CRELD2 DBNL DHPS DIS3 DNMT3B EFEMP2 EIF1AX EIF3H EIF3J EIF4A2 EIF4B EIF4EBP1 ESD EWSR1 F13A1 FKBP4 FUBP1 GDI1 GSS GTPBP10 HAT1 HSP90AB1 IMPA1 ITPA JPT1 JUNB KCTD2 KHSRP LSM4 MAP4 MRPL4 NCCRP1 NME1 NPEPPS NSFL1C NUDC NUP50 PAIP2B PCLAF PELO PES1 PFDN2 POLR3A PPA1 PPA2 PPP3CA PSMB5 PSMB6 PTGES3 PTMA QTRT1 RAD23A RBM17 RBM22 RPL14 RPL35A RPL7A RPS16 RUNX2 SARNP SF3B5 SH3BGRL3 SNCA SOD1 SRM SRP68 ST13 SUMO2 SUMO3 SUPT5H SURF6 TEX10 THOP1 TK1 TMSB4Y TPD52 TPD52L2 TRIP12 TTC27 TXNDC17 VWA5A XPO7 ZNF207 ZYX
